Paper: PMC6791852
Gene lists read by software from the paper's tables and supplementary files (Rummagene). Names were converted to human gene symbols, whatever the organism studied; row order is not kept.

Column: 41467_2019_12559_MOESM8_ESM.xlsx-Sheet1-GENE
Caption: to be increased in the regulatory regions of various genes (Fig. 3d, Supplementary Data **4**)  Supplementary Data 4
Genes (656): AAAS, ABCF1, ABT1, ACAD9, ACOT7, ACOT9, ADAM8, ADIPOR2, ADPGK, ADSL, ALCAM, ALDH4A1, ANAPC7, ANKLE2, ANKRD17, AOX1, AP1M2, APEX1, APLP2, APOBEC3C, APOE, APOL1, APOL2, APTX, ARFIP1, ARHGEF3, ARL2BP, ARL6IP1, ARL8B, ARMC8, ARPC3, ARPC5, ASF1B, ATMIN, ATP13A3, ATP5MC2, ATP5MK, ATP6V1A, AUP1, AURKA, AURKB, B2M, B4GALT1, B4GALT3, BAG3, BCKDHA, BCL2L12, BCL7C, BLOC1S1, BLZF1, BOD1, BRD7, BRI3, BRIX1, BTAF1, BTG3, C1QTNF1, CALCOCO1, CAMTA1, CANT1, CAPRIN2, CARD10, CASP4, CASP8, CC2D1A, CCDC91, CCM2, CCND2, CCT6A, CCT8, CD274, CD47, CD63, CD99L2, CDC123, CDC16, CDC42EP1, CDH13, CDK2, CDK5RAP2, CDV3, CFAP251, CHCHD2, CHD2, CHKB, CHMP4A, CHMP6, CIAO1, CIC, CLASP1, CLDN1, CLK1, CLK2, CLN5, CLP1, CNIH4, CNN2, CNOT12, COL12A1, COL27A1, COMMD6, COPB1, COPS8, COQ3, CPSF2, CRAT, CRCP, CSF2, CSRP1, CSTF1, CSTF3, CTDSP1, CUEDC1, CWH43, CYCS, DAP, DAPP1, DAZAP1, DBNL, DCAF15, DCAF6, DDR1, DDX47, DEDD, DEDD2, DGKA, DHCR24, DHRS1, DHX30, DHX36, DHX8, DNAJA1, DNAJB6, DNAJC15, DNPEP, DNTTIP2, DOLPP1, DROSHA, DSE, DSP, DSTN, DUSP12, DUSP23, EDF1, EDN1, EFEMP1, EGLN2, EHBP1, EHBP1L1, EHD2, ELOC, EML2, EMP1, EPAS1, EPHB4, EPN1, EPSTI1, ERF, ERGIC2, ETS1, EXOC2, EXOSC5, F3, FAM162A, FAM89B, FAT1, FBXL19, FBXW5, FCF1, FDPS, FEZ1, FILIP1L, FKBP1B, FKBP8, FLOT1, FLRT3, FLYWCH1, FLYWCH2, FNTA, FOLR3, FTSJ3, FZR1, G3BP2, GALE, GCSH, GGA2, GGCT, GM2A, GMPR2, GNB5, GNPDA2, GORASP1, GPBP1L1, GPN3, GRN, GSK3A, GUF1, GUK1, H1-10, HAS3, HDHD5, HLA-A, HLA-E, HMG20B, HMGCL, HMGN3, HMGN4, HNRNPA1, HNRNPA3, HNRNPC, HPS6, HSBP1, HSP90B1, HSPH1, HTRA1, ICAM1, ID3, IER3, IFFO2, IFI16, IFNGR2, IFNK, IL1R2, ILF2, ILKAP, INO80B, IPO8, IRAK2, IRF3, IRS1, ISG15, ITFG1, ITGA2, ITM2C, ITPKC, JAG1, JARID2, JKAMP, JUND, KARS1, KCTD1, KCTD17, KCTD3, KEAP1, KHNYN, KIF23, KIF5B, KLF10, KLF13, KLF6, KRI1, KRR1, KYNU, LDAF1, LGALS3, LGALS3BP, LLPH, LMF2, LMNA, LPIN1, LPXN, LRBA, LRRC41, LSM10, LSM4, LTBP1, LTBP2, LYPLA2, LZTS2, MAN1A1, MAP2K3, MAP3K11, MARCKS, MAST4, MBD4, MCC, MCL1, MDC1, MED10, MED17, MED24, MET, MFGE8, MFSD1, MGAT2, MIX23, MMP17, MOGS, MORF4L2, MPHOSPH6, MPST, MPZL2, MRPL1, MRPL19, MRPL4, MRPL43, MRPL53, MRPS23, MRPS25, MRPS5, MSRB3, MTAP, MTRR, MYBL2, MYO1B, NAA50, NARF, NARS1, NBR1, NCAPD3, NCAPH2, NCBP1, NDEL1, NDUFB1, NDUFB4, NDUFB6, NDUFS7, NECTIN2, NEDD8, NFKB1, NFKBIZ, NHP2, NIF3L1, NIPAL4, NIT1, NMD3, NME1, NME2, NME7, NOC2L, NOP53, NPM3, NR3C1, NTM, NUDCD3, NUDT5, NUMA1, NVL, NXF1, OCIAD2, OGA, OSBPL10, OSTF1, PAFAH1B3, PAK4, PAPSS1, PAWR, PCDH7, PCGF1, PCNX3, PDCD11, PDCD1LG2, PDP1, PEBP1, PER1, PEX11B, PFDN2, PGAM5, PGRMC2, PHKB, PHLDA1, PHLDA3, PIGC, PIGO, PIH1D1, PINX1, PIP4P1, PKP2, PLAA, PLCG1, PLEKHF2, PLIN2, PLK2, PMAIP1, POLD2, POLR3E, POLR3GL, POP1, PPIL3, PPP2R5E, PPP4R2, PREP, PRKAB2, PRKACA, PRMT1, PRPF18, PRPF19, PRPF8, PRPS2, PRSS12, PSENEN, PSIP1, PSMC5, PSMD14, PSMD6, PSMD9, PSME3IP1, PSME4, PTGS2, PTP4A1, PTPA, PTPN23, PUS1, PUS7, PXMP2, PYM1, RAB21, RAB25, RAB31, RAB35, RAB4B, RAB5B, RAB9A, RABGGTA, RACK1, RANBP3, RANBP9, RAP1GDS1, RAP2B, RBBP7, RBL2, RBM8A, RCAN1, RDH14, REEP3, RETREG2, REXO2, RGMB, RGS20, RHOB, RHOBTB2, RIDA, RIGI, RIN2, RIOK1, RNASE7, RND3, RNF181, RNF187, RNF40, RNMT, RPL18, RPL22L1, RPL26, RPL30, RPL35A, RPL36AL, RPL4, RPL7, RPLP1, RPP38, RPS11, RPS12, RPS15A, RPS29, RPS6KA2, RRAS, RSL1D1, RSPRY1, RTKN, RTN4, RUNX1, RUSC1, S100A13, S100A14, S100A16, SACM1L, SAT1, SBF1, SCAF1, SCAND1, SCARB1, SCO2, SCYL1, SDC1, SDR39U1, SEC23IP, SEC24B, SEC61G, SELENOW, SEMA4A, SEPHS1, SERBP1, SF3B4, SFSWAP, SFXN3, SGSM3, SH3BP5L, SH3PXD2A, SIPA1L3, SKIC2, SLC10A6, SLC12A9, SLC25A39, SLC3A2, SLC44A2, SLC7A1, SLC7A8, SLFN12, SMARCC1, SMARCD1, SMARCD2, SNAPIN, SNRNP200, SNRPA, SNRPN, SNX14, SNX24, SOX4, SP1, SP140L, SPAG9, SPARC, SPEG, SPRED2, SPRY2, SQOR, SRCAP, SRP54, SRP9, SRRT, SSRP1, STARD3NL, STIMATE, STOML2, STX5, SUMF2, SYF2, SYNCRIP, SYPL1, TAF13, TAF1D, TAF7, TAGLN2, TATDN2, TBC1D10A, TBC1D14, TBC1D22A, TBCA, TBL1XR1, TCEA1, TEAD1, TERF2IP, TFCP2, TGFB1, TGFBR2, THBS2, THRAP3, THUMPD1, THYN1, TINF2, TKT, TM2D1, TMBIM4, TMEM106C, TMEM109, TMEM11, TMEM126A, TMEM126B, TMEM127, TMEM132A, TMEM167A, TMEM167B, TMEM179B, TMEM223, TMEM51, TMEM69, TMEM70, TNFAIP3, TNFRSF25, TNPO1, TNPO3, TOMM34, TOMM40, TP53I3, TPD52L1, TRAF2, TRAP1, TRIM16, TRIM27, TRIM32, TRIM41, TRIM7, TRIM8, TRIO, TRIP6, TRMT6, TSLIG3B, TSPAN5, TSPAN9, TST, TTC31, TUBB, TUBGCP2, TUFT1, TXLNG, TYMP, U2AF2, UBA2, UBA52, UBC, UBE4B, UBQLN4, UCHL3, UFC1, UPF3A, UQCRH, URB1, USO1, USP16, USP39, VAMP2, VAMP3, VAMP8, VANGL1, VCP, VDAC3, VEGFC, VEZF1, VHL, VPS26B, VPS29, WAPL, WARS1, WASF2, WASHC4, WBP1, WDR18, WDR3, WDR47, WDR74, WDR91, WSB2, XPO5, YAP1, YIPF5, YPEL5, YRDC, YWHAB, YWHAE, ZC3H11A, ZC3H15, ZDHHC5, ZFAND2B, ZFC3H1, ZFP36L2, ZFP42, ZHX1, ZNF511, ZNF580, ZNF581, ZNF589, ZNF622, ZNRD2, ZSWIM7, ZWILCH

Column: 41467_2019_12559_MOESM7_ESM.xlsx-Day12-GENE
Caption: pooled screen (Supplementary Fig. 4). The pool contained 2698 sgRNAs targeting 540 genes, including **3**  Supplementary Data 3
Genes (539): AADAC, AATF, ACY3, ADAMTS1, ADRM1, AFF1, AGPAT2, ALG14, ALKBH6, ALMS1, ANGPTL4, ANKRD49, AP2M1, APIP, ARL16, ARL6IP1, ARMS2, ARRDC3, ASCL1, ASPRV1, ATF1, ATF2, ATF5, ATG2A, ATG3, ATP2C1, ATP6AP2, ATXN7L1, AWAT2, AXIN1, B4GALNT3, BATF, BBS9, BCAS2, BCL3, BCL9, BDNF, BEND6, BHLHE40, BICDL2, BRD2, BRD3, BRD4, BTD, C1orf159, C9orf50, CAB39, CALHM6, CALML3, CARS2, CCDC117, CCDC177, CCDC180, CCDC191, CCDC50, CCDC90B, CCM2L, CCN1, CD44, CDAN1, CDC37L1, CDC73, CDK2AP2, CDK8, CDKN1A, CEACAM19, CEBPB, CEBPZ, CENPO, CEP350, CEP43, CFL1, CHCHD10, CIAO2A, CIT, CLDND2, CLU, CMTM3, COA6, COL13A1, COL17A1, COL18A1, COL1A1, COL22A1, COL4A1, COL5A1, COL8A1, COL9A2, COMMD3, COMMD8, COX14, CRACD, CRKL, CSF2, CSNK1A1, CSRNP2, CTDP1, CTDSPL2, CTPS1, CXCL1, DACT3, DAP, DAZAP2, DBF4B, DDR1, DDR2, DENND10, DGAT1, DGKD, DHCR24, DHDDS, DNAH1, DNAI2, DNAJB8, DNAJC8, DRAM1, DSCC1, DSG4, DUSP1, DUSP2, DUSP5, E2F1, E2F2, E2F4, E2F5, E2F7, E2F8, EDN1, EEF1B2, EFR3A, EGR1, EIF2B1, EIF4ENIF1, ELF5, ELK3, ELOF1, ELP4, EMC3, EME1, ENDOD1, EPAS1, EPO, ERF, ERGIC2, ERICH6B, ERMP1, ESF1, ESRRA, ETS1, EXOC4, EXOSC4, EXOSC7, FAM110B, FAM110D, FANCM, FERMT1, FERMT2, FGFBP1, FGFR1, FH, FMNL2, FOS, FOSL1, FOSL2, FOXM1, FSTL3, FZD9, GABARAP, GABPA, GABPB1, GAS2L2, GBA2, GDF10, GET1, GFI1, GIGYF2, GIPC2, GJA5, GLRX5, GMEB1, GNA11, GNA13, GOLGB1, GPHN, H1-4, H2AC11, H2AC18, H2AC19, H2AC20, H2AC25, H2AC6, H2AC7, H2AC8, H2BC11, H2BC18, H2BC21, H2BC26, H3C10, H3C14, H3C15, H3C8, H4C14, H4C15, H4C16, H4C8, HABP4, HAS2, HAUS5, HBEGF, HDDC2, HDGFL1, HECTD1, HENMT1, HERC5, HES1, HES3, HEXIM1, HMMR, HNRNPA1, HOXA9, HOXC10, HYPK, ICMT, IFI16, IFI44, IFIH1, IFIT1, IFIT3, IGFLR1, IL17B, IL1A, IL20, IL33, IL6, ING3, INTS10, INTS13, IQCC, IQCF6, IQCJ-SCHIP1, IRF1, IRF2, IRF5, IRF6, IRF7, IRX2, ITGA1, ITGA10, ITGA2, ITGA3, ITGA4, ITGA5, ITGA6, ITGA9, ITGAV, ITPRIP, IVL, JAM2, JPH1, JUN, JUNB, JUND, KANSL3, KCTD19, KEAP1, KLC4, KLF3, KLF5, KLF7, KLHL35, KRAS, KRT1, KRT14, KRT15, KRT19, KRT27, KRT3, KRT40, KRT5, KRT75, KRT76, KRTAP24-1, KRTAP5-3, KYNU, LAD1, LAMC1, LAMTOR2, LAMTOR4, LARGE1, LAX1, LEF1, LEO1, LIFR, LIN54, LIPT1, LRRC71, LRRC73, LRRC75B, MAFF, MAGEF1, MAP2, MAP2K3, MAP2K6, MAP3K4, MAP3K7CL, MAP7D3, MAPK14, MAPK4, MARS2, MAZ, MEAF6, MED15, MEF2D, MGAT4B, MITF, MMP1, MOSPD3, MPP2, MRFAP1, MRGBP, MRPL34, MRPL4, MRPL52, MSLN, MTCL2, MYADML2, MYC, MYDGF, MYOC, MYOCD, NCBP3, NCKAP1, NDFIP2, NDUFAB1, NELFA, NELFB, NEU1, NEUROD2, NFE2L2, NFKB1, NFKBIE, NFKBIZ, NFYA, NOVA2, NPAT, NPIPA1, NPIPA2, NPIPA3, NR3C1, NSMAF, NSMCE4A, NTN5, NUAK2, NUBPL, NUDCD2, NUMA1, NUP205, OCSTAMP, ODF2, OR13H1, OR5C1, OR6C6, OR6X1, OR7D2, OTUD5, OTUD6B, PACC1, PAXIP1, PCBP2, PCID2, PDCD10, PDCD2, PEG10, PELO, PGAP2, PIRT, PISD, PITPNA, PLCB1, PLCG2, PLCH2, PLCL1, PLK1, PLK2, PLPPR4, PNRC1, PODXL2, POP4, POU2F2, PPP1CA, PPP1R10, PPP1R2, PPP1R21, PPP2CA, PPP2R2D, PPP2R3C, PPP3CC, PPT2, PRDM1, PRM1, PROK2, PRRC1, PSMC1, PTAR1, PTEN, PTK7, PTPN1, PTPN23, PURG, PYY, RABL6, RAF1, RANGRF, RAPGEFL1, RB1, RBM27, RCC1L, RCN1, RELA, RELB, RETSAT, RIC8A, RILPL1, RPAP1, RPLP2, RPS15A, RPS18, RPS7, RPUSD4, RSAD1, RUBCNL, RUNX1, SAC3D1, SAMD4B, SARNP, SCHIP1, SDC4, SERINC4, SERPINE1, SGK1, SHOX2, SIVA1, SLC13A1, SLC25A1, SLC25A39, SLC25A41, SLC25A42, SLC25A46, SLC4A5, SLFN11, SLFN12, SMAD3, SMARCC1, SNAI2, SNRNP27, SOX12, SOX15, SOX4, SOX9, SP4, SPINK6, SPINT1, SPRY2, SRP68, STAT1, STAT2, STOML1, SUN3, SURF1, TAF1, TAF1C, TARDBP, TBK1, TBKBP1, TBL2, TCAP, TCEA1, TCP11X2, TEAD1, TELO2, TET3, TFAP2A, TFAP2B, TFDP1, TFRC, TGFBI, TGFBRAP1, TGIF1, THAP12, THRAP3, TIMM10, TIPRL, TM7SF3, TMED10, TMEM131, TMEM165, TMEM44, TMIE, TNF, TNFAIP3, TP63, TRAF2, TRAPPC14, TRAPPC6A, TRIB1, TRIM32, TRIM47, TRIM6-TRIM34, TSC22D2, TSC22D3, TSC22D4, TSEN15, TTPAL, TUBE1, TUT7, TXNIP, TYW3, UBA5, USP37, VCF1, VCP, VDR, VEZT, VPS28, VPS53, WDR17, WDR24, WIPF1, XAF1, XBP1, YBX1, YIPF3, ZBTB7A, ZBTB7B, ZFAT, ZFP36L1, ZFP57, ZNF580, ZNF581

Column: 41467_2019_12559_MOESM7_ESM.xlsx-Day19-GENE
Caption: pooled screen (Supplementary Fig. 4). The pool contained 2698 sgRNAs targeting 540 genes, including **3**  Supplementary Data 3
Genes (539): AADAC, AATF, ACY3, ADAMTS1, ADRM1, AFF1, AGPAT2, ALG14, ALKBH6, ALMS1, ANGPTL4, ANKRD49, AP2M1, APIP, ARL16, ARL6IP1, ARMS2, ARRDC3, ASCL1, ASPRV1, ATF1, ATF2, ATF5, ATG2A, ATG3, ATP2C1, ATP6AP2, ATXN7L1, AWAT2, AXIN1, B4GALNT3, BATF, BBS9, BCAS2, BCL3, BCL9, BDNF, BEND6, BHLHE40, BICDL2, BRD2, BRD3, BRD4, BTD, C1orf159, C9orf50, CAB39, CALHM6, CALML3, CARS2, CCDC117, CCDC177, CCDC180, CCDC191, CCDC50, CCDC90B, CCM2L, CCN1, CD44, CDAN1, CDC37L1, CDC73, CDK2AP2, CDK8, CDKN1A, CEACAM19, CEBPB, CEBPZ, CENPO, CEP350, CEP43, CFL1, CHCHD10, CIAO2A, CIT, CLDND2, CLU, CMTM3, COA6, COL13A1, COL17A1, COL18A1, COL1A1, COL22A1, COL4A1, COL5A1, COL8A1, COL9A2, COMMD3, COMMD8, COX14, CRACD, CRKL, CSF2, CSNK1A1, CSRNP2, CTDP1, CTDSPL2, CTPS1, CXCL1, DACT3, DAP, DAZAP2, DBF4B, DDR1, DDR2, DENND10, DGAT1, DGKD, DHCR24, DHDDS, DNAH1, DNAI2, DNAJB8, DNAJC8, DRAM1, DSCC1, DSG4, DUSP1, DUSP2, DUSP5, E2F1, E2F2, E2F4, E2F5, E2F7, E2F8, EDN1, EEF1B2, EFR3A, EGR1, EIF2B1, EIF4ENIF1, ELF5, ELK3, ELOF1, ELP4, EMC3, EME1, ENDOD1, EPAS1, EPO, ERF, ERGIC2, ERICH6B, ERMP1, ESF1, ESRRA, ETS1, EXOC4, EXOSC4, EXOSC7, FAM110B, FAM110D, FANCM, FERMT1, FERMT2, FGFBP1, FGFR1, FH, FMNL2, FOS, FOSL1, FOSL2, FOXM1, FSTL3, FZD9, GABARAP, GABPA, GAS2L2, GBA2, GDF10, GET1, GFI1, GIGYF2, GIPC2, GJA5, GLRX5, GMEB1, GNA11, GNA13, GOLGB1, GPHN, H1-4, H2AC11, H2AC18, H2AC19, H2AC20, H2AC25, H2AC6, H2AC7, H2AC8, H2BC11, H2BC18, H2BC21, H2BC26, H3C10, H3C14, H3C15, H3C8, H4C14, H4C15, H4C16, H4C8, HABP4, HAS2, HAUS5, HBEGF, HDDC2, HDGFL1, HECTD1, HENMT1, HERC5, HES1, HES3, HEXIM1, HMMR, HNRNPA1, HOXA9, HOXC10, HYPK, ICMT, IFI16, IFI44, IFIH1, IFIT1, IFIT3, IGFLR1, IL17B, IL1A, IL20, IL33, IL6, ING3, INTS10, INTS13, IQCC, IQCF6, IQCJ-SCHIP1, IRF1, IRF2, IRF5, IRF6, IRF7, IRX2, ITGA1, ITGA10, ITGA2, ITGA3, ITGA4, ITGA5, ITGA6, ITGA9, ITGAV, ITPRIP, IVL, JAM2, JPH1, JUN, JUNB, JUND, KANSL3, KCTD19, KEAP1, KLC4, KLF3, KLF5, KLF7, KLHL35, KRAS, KRT1, KRT14, KRT15, KRT19, KRT27, KRT3, KRT40, KRT5, KRT75, KRT76, KRTAP24-1, KRTAP5-3, KYNU, LAD1, LAMC1, LAMTOR2, LAMTOR4, LARGE1, LAX1, LEF1, LEO1, LIFR, LIN54, LIPT1, LRRC71, LRRC73, LRRC75B, MAFF, MAGEF1, MAP2, MAP2K3, MAP2K6, MAP3K4, MAP3K7CL, MAP7D3, MAPK14, MAPK4, MARS2, MAZ, MEAF6, MED15, MEF2D, MGAT4B, MITF, MMP1, MOSPD3, MPP2, MRFAP1, MRGBP, MRPL34, MRPL4, MRPL52, MSLN, MTCL2, MYADML2, MYC, MYDGF, MYOC, MYOCD, NCBP3, NCKAP1, NDFIP2, NDUFAB1, NELFA, NELFB, NEU1, NEUROD2, NFE2L2, NFKB1, NFKBIE, NFKBIZ, NFYA, NFYB, NOVA2, NPAT, NPIPA1, NPIPA2, NPIPA3, NR3C1, NSMAF, NSMCE4A, NTN5, NUAK2, NUBPL, NUDCD2, NUMA1, NUP205, OCSTAMP, ODF2, OR13H1, OR5C1, OR6C6, OR6X1, OR7D2, OTUD5, OTUD6B, PACC1, PAXIP1, PCBP2, PCID2, PDCD10, PDCD2, PEG10, PELO, PGAP2, PIRT, PISD, PITPNA, PLCB1, PLCG2, PLCH2, PLCL1, PLK1, PLK2, PLPPR4, PNRC1, PODXL2, POP4, POU2F2, PPP1CA, PPP1R10, PPP1R2, PPP1R21, PPP2CA, PPP2R2D, PPP2R3C, PPP3CC, PPT2, PRDM1, PRM1, PROK2, PRRC1, PSMC1, PTAR1, PTEN, PTK7, PTPN1, PTPN23, PURG, PYY, RABL6, RAF1, RANGRF, RAPGEFL1, RB1, RBM27, RCC1L, RCN1, RELA, RELB, RETSAT, RIC8A, RILPL1, RPAP1, RPLP2, RPS15A, RPS18, RPS7, RPUSD4, RSAD1, RUBCNL, RUNX1, SAC3D1, SAMD4B, SARNP, SCHIP1, SDC4, SERINC4, SERPINE1, SGK1, SHOX2, SIVA1, SLC13A1, SLC25A1, SLC25A39, SLC25A41, SLC25A42, SLC25A46, SLC4A5, SLFN11, SLFN12, SMAD3, SMARCC1, SNAI2, SNRNP27, SOX12, SOX15, SOX4, SOX9, SP4, SPINK6, SPINT1, SPRY2, SRP68, STAT1, STAT2, STOML1, SUN3, SURF1, TAF1, TAF1C, TARDBP, TBK1, TBKBP1, TBL2, TCAP, TCEA1, TCP11X2, TEAD1, TELO2, TET3, TFAP2A, TFAP2B, TFDP1, TFRC, TGFBI, TGFBRAP1, TGIF1, THAP12, THRAP3, TIMM10, TIPRL, TM7SF3, TMED10, TMEM131, TMEM165, TMEM44, TMIE, TNF, TNFAIP3, TP63, TRAF2, TRAPPC14, TRAPPC6A, TRIB1, TRIM32, TRIM47, TRIM6-TRIM34, TSC22D2, TSC22D3, TSC22D4, TSEN15, TTPAL, TUBE1, TUT7, TXNIP, TYW3, UBA5, USP37, VCF1, VCP, VDR, VEZT, VPS28, VPS53, WDR17, WDR24, WIPF1, XAF1, XBP1, YBX1, YIPF3, ZBTB7A, ZBTB7B, ZFAT, ZFP36L1, ZFP57, ZNF580, ZNF581

Column: 41467_2019_12559_MOESM7_ESM.xlsx-Day_38-GENE
Caption: pooled screen (Supplementary Fig. 4). The pool contained 2698 sgRNAs targeting 540 genes, including **3**  Supplementary Data 3
Genes (539): AADAC, AATF, ACY3, ADAMTS1, ADRM1, AFF1, AGPAT2, ALG14, ALKBH6, ALMS1, ANGPTL4, ANKRD49, AP2M1, APIP, ARL16, ARL6IP1, ARMS2, ARRDC3, ASCL1, ASPRV1, ATF1, ATF2, ATF5, ATG2A, ATG3, ATP2C1, ATP6AP2, ATXN7L1, AWAT2, AXIN1, B4GALNT3, BATF, BBS9, BCAS2, BCL3, BCL9, BDNF, BEND6, BHLHE40, BICDL2, BRD2, BRD3, BRD4, BTD, C1orf159, C9orf50, CAB39, CALHM6, CALML3, CARS2, CCDC117, CCDC177, CCDC180, CCDC191, CCDC50, CCDC90B, CCM2L, CCN1, CD44, CDAN1, CDC37L1, CDC73, CDK2AP2, CDK8, CDKN1A, CEACAM19, CEBPB, CEBPZ, CENPO, CEP350, CEP43, CFL1, CHCHD10, CIAO2A, CIT, CLDND2, CLU, CMTM3, COA6, COL13A1, COL17A1, COL18A1, COL1A1, COL22A1, COL4A1, COL5A1, COL8A1, COL9A2, COMMD3, COMMD8, COX14, CRACD, CRKL, CSF2, CSNK1A1, CSRNP2, CTDP1, CTDSPL2, CTPS1, CXCL1, DACT3, DAP, DAZAP2, DBF4B, DDR1, DDR2, DENND10, DGAT1, DGKD, DHCR24, DHDDS, DNAH1, DNAI2, DNAJB8, DNAJC8, DRAM1, DSCC1, DSG4, DUSP1, DUSP2, DUSP5, E2F1, E2F2, E2F4, E2F5, E2F7, E2F8, EDN1, EEF1B2, EFR3A, EGR1, EIF2B1, EIF4ENIF1, ELF5, ELK3, ELOF1, ELP4, EMC3, EME1, ENDOD1, EPAS1, EPO, ERF, ERGIC2, ERICH6B, ERMP1, ESF1, ESRRA, ETS1, EXOC4, EXOSC4, EXOSC7, FAM110B, FAM110D, FANCM, FERMT1, FERMT2, FGFBP1, FGFR1, FH, FMNL2, FOS, FOSL1, FOSL2, FOXM1, FSTL3, FZD9, GABARAP, GABPA, GABPB1, GAS2L2, GBA2, GDF10, GET1, GFI1, GIGYF2, GIPC2, GJA5, GLRX5, GMEB1, GNA13, GOLGB1, GPHN, H1-4, H2AC11, H2AC18, H2AC19, H2AC20, H2AC25, H2AC6, H2AC7, H2AC8, H2BC11, H2BC18, H2BC21, H2BC26, H3C10, H3C14, H3C15, H3C8, H4C14, H4C15, H4C16, H4C8, HABP4, HAS2, HAUS5, HBEGF, HDDC2, HDGFL1, HECTD1, HENMT1, HERC5, HES1, HES3, HEXIM1, HMMR, HNRNPA1, HOXA9, HOXC10, HYPK, ICMT, IFI16, IFI44, IFIH1, IFIT1, IFIT3, IGFLR1, IL17B, IL1A, IL20, IL33, IL6, ING3, INTS10, INTS13, IQCC, IQCF6, IQCJ-SCHIP1, IRF1, IRF2, IRF5, IRF6, IRF7, IRX2, ITGA1, ITGA10, ITGA2, ITGA3, ITGA4, ITGA5, ITGA6, ITGA9, ITGAV, ITPRIP, IVL, JAM2, JPH1, JUN, JUNB, JUND, KANSL3, KCTD19, KEAP1, KLC4, KLF3, KLF5, KLF7, KLHL35, KRAS, KRT1, KRT14, KRT15, KRT19, KRT27, KRT3, KRT40, KRT5, KRT75, KRT76, KRTAP24-1, KRTAP5-3, KYNU, LAD1, LAMC1, LAMTOR2, LAMTOR4, LARGE1, LAX1, LEF1, LEO1, LIFR, LIN54, LIPT1, LRRC71, LRRC73, LRRC75B, MAFF, MAGEF1, MAP2, MAP2K3, MAP2K6, MAP3K4, MAP3K7CL, MAP7D3, MAPK14, MAPK4, MARS2, MAZ, MEAF6, MED15, MEF2D, MGAT4B, MITF, MMP1, MOSPD3, MPP2, MRFAP1, MRGBP, MRPL34, MRPL4, MRPL52, MSLN, MTCL2, MYADML2, MYC, MYDGF, MYOC, MYOCD, NCBP3, NCKAP1, NDFIP2, NDUFAB1, NELFA, NELFB, NEU1, NEUROD2, NFE2L2, NFKB1, NFKBIE, NFKBIZ, NFYA, NFYB, NOVA2, NPAT, NPIPA1, NPIPA2, NPIPA3, NR3C1, NSMAF, NSMCE4A, NTN5, NUAK2, NUBPL, NUDCD2, NUMA1, NUP205, OCSTAMP, ODF2, OR13H1, OR5C1, OR6C6, OR6X1, OR7D2, OTUD5, OTUD6B, PACC1, PAXIP1, PCBP2, PCID2, PDCD10, PDCD2, PEG10, PELO, PGAP2, PIRT, PISD, PITPNA, PLCB1, PLCG2, PLCH2, PLCL1, PLK1, PLK2, PLPPR4, PNRC1, PODXL2, POP4, POU2F2, PPP1CA, PPP1R10, PPP1R2, PPP1R21, PPP2CA, PPP2R2D, PPP2R3C, PPP3CC, PPT2, PRDM1, PRM1, PROK2, PRRC1, PSMC1, PTAR1, PTEN, PTK7, PTPN1, PTPN23, PURG, PYY, RABL6, RAF1, RANGRF, RAPGEFL1, RB1, RBM27, RCC1L, RCN1, RELA, RELB, RETSAT, RIC8A, RILPL1, RPAP1, RPLP2, RPS15A, RPS18, RPS7, RPUSD4, RSAD1, RUBCNL, RUNX1, SAC3D1, SAMD4B, SARNP, SCHIP1, SDC4, SERINC4, SERPINE1, SGK1, SHOX2, SIVA1, SLC13A1, SLC25A1, SLC25A39, SLC25A41, SLC25A42, SLC25A46, SLC4A5, SLFN11, SLFN12, SMAD3, SMARCC1, SNAI2, SNRNP27, SOX12, SOX15, SOX4, SOX9, SP4, SPINK6, SPINT1, SPRY2, SRP68, STAT1, STAT2, STOML1, SUN3, SURF1, TAF1, TAF1C, TARDBP, TBK1, TBKBP1, TBL2, TCAP, TCEA1, TCP11X2, TEAD1, TELO2, TET3, TFAP2A, TFAP2B, TFDP1, TFRC, TGFBI, TGFBRAP1, TGIF1, THAP12, THRAP3, TIMM10, TIPRL, TM7SF3, TMED10, TMEM131, TMEM165, TMEM44, TMIE, TNF, TNFAIP3, TP63, TRAF2, TRAPPC14, TRAPPC6A, TRIB1, TRIM32, TRIM47, TRIM6-TRIM34, TSC22D2, TSC22D3, TSC22D4, TSEN15, TTPAL, TUBE1, TUT7, TXNIP, TYW3, UBA5, USP37, VCF1, VCP, VDR, VEZT, VPS28, VPS53, WDR17, WDR24, WIPF1, XAF1, XBP1, YBX1, YIPF3, ZBTB7A, ZBTB7B, ZFAT, ZFP36L1, ZFP57, ZNF580, ZNF581

Column: 41467_2019_12559_MOESM7_ESM.xlsx-Day43-GENE
Caption: pooled screen (Supplementary Fig. 4). The pool contained 2698 sgRNAs targeting 540 genes, including **3**  Supplementary Data 3
Genes (540): AADAC, AATF, ACY3, ADAMTS1, ADRM1, AFF1, AGPAT2, ALG14, ALKBH6, ALMS1, ANGPTL4, ANKRD49, AP2M1, APIP, ARL16, ARL6IP1, ARMS2, ARRDC3, ASCL1, ASPRV1, ATF1, ATF2, ATF5, ATG2A, ATG3, ATP2C1, ATP6AP2, ATXN7L1, AWAT2, AXIN1, B4GALNT3, BATF, BBS9, BCAS2, BCL3, BCL9, BDNF, BEND6, BHLHE40, BICDL2, BRD2, BRD3, BRD4, BTD, C1orf159, C9orf50, CAB39, CALHM6, CALML3, CARS2, CCDC117, CCDC177, CCDC180, CCDC191, CCDC50, CCDC90B, CCM2L, CCN1, CD44, CDAN1, CDC37L1, CDC73, CDK2AP2, CDK8, CDKN1A, CEACAM19, CEBPB, CEBPZ, CENPO, CEP350, CEP43, CFL1, CHCHD10, CIAO2A, CIT, CLDND2, CLU, CMTM3, COA6, COL13A1, COL17A1, COL18A1, COL1A1, COL22A1, COL4A1, COL5A1, COL8A1, COL9A2, COMMD3, COMMD8, COX14, CRACD, CRKL, CSF2, CSNK1A1, CSRNP2, CTDP1, CTDSPL2, CTPS1, CXCL1, DACT3, DAP, DAZAP2, DBF4B, DDR1, DDR2, DENND10, DGAT1, DGKD, DHCR24, DHDDS, DNAH1, DNAI2, DNAJB8, DNAJC8, DRAM1, DSCC1, DSG4, DUSP1, DUSP2, DUSP5, E2F1, E2F2, E2F4, E2F5, E2F7, E2F8, EDN1, EEF1B2, EFR3A, EGR1, EIF2B1, EIF4ENIF1, ELF5, ELK3, ELOF1, ELP4, EMC3, EME1, ENDOD1, EPAS1, EPO, ERF, ERGIC2, ERICH6B, ERMP1, ESF1, ESRRA, ETS1, EXOC4, EXOSC4, EXOSC7, FAM110B, FAM110D, FANCM, FERMT1, FERMT2, FGFBP1, FGFR1, FH, FMNL2, FOS, FOSL1, FOSL2, FOXM1, FSTL3, FZD9, GABARAP, GABPA, GABPB1, GAS2L2, GBA2, GDF10, GET1, GFI1, GIGYF2, GIPC2, GJA5, GLRX5, GMEB1, GNA11, GNA13, GOLGB1, GPHN, H1-4, H2AC11, H2AC18, H2AC19, H2AC20, H2AC25, H2AC6, H2AC7, H2AC8, H2BC11, H2BC18, H2BC21, H2BC26, H3C10, H3C14, H3C15, H3C8, H4C14, H4C15, H4C16, H4C8, HABP4, HAS2, HAUS5, HBEGF, HDDC2, HDGFL1, HECTD1, HENMT1, HERC5, HES1, HES3, HEXIM1, HMMR, HNRNPA1, HOXA9, HOXC10, HYPK, ICMT, IFI16, IFI44, IFIH1, IFIT1, IFIT3, IGFLR1, IL17B, IL1A, IL20, IL33, IL6, ING3, INTS10, INTS13, IQCC, IQCF6, IQCJ-SCHIP1, IRF1, IRF2, IRF5, IRF6, IRF7, IRX2, ITGA1, ITGA10, ITGA2, ITGA3, ITGA4, ITGA5, ITGA6, ITGA9, ITGAV, ITPRIP, IVL, JAM2, JPH1, JUN, JUNB, JUND, KANSL3, KCTD19, KEAP1, KLC4, KLF3, KLF5, KLF7, KLHL35, KRAS, KRT1, KRT14, KRT15, KRT19, KRT27, KRT3, KRT40, KRT5, KRT75, KRT76, KRTAP24-1, KRTAP5-3, KYNU, LAD1, LAMC1, LAMTOR2, LAMTOR4, LARGE1, LAX1, LEF1, LEO1, LIFR, LIN54, LIPT1, LRRC71, LRRC73, LRRC75B, MAFF, MAGEF1, MAP2, MAP2K3, MAP2K6, MAP3K4, MAP3K7CL, MAP7D3, MAPK14, MAPK4, MARS2, MAZ, MEAF6, MED15, MEF2D, MGAT4B, MITF, MMP1, MOSPD3, MPP2, MRFAP1, MRGBP, MRPL34, MRPL4, MRPL52, MSLN, MTCL2, MYADML2, MYC, MYDGF, MYOC, MYOCD, NCBP3, NCKAP1, NDFIP2, NDUFAB1, NELFA, NELFB, NEU1, NEUROD2, NFE2L2, NFKB1, NFKBIE, NFKBIZ, NFYA, NFYB, NOVA2, NPAT, NPIPA1, NPIPA2, NPIPA3, NR3C1, NSMAF, NSMCE4A, NTN5, NUAK2, NUBPL, NUDCD2, NUMA1, NUP205, OCSTAMP, ODF2, OR13H1, OR5C1, OR6C6, OR6X1, OR7D2, OTUD5, OTUD6B, PACC1, PAXIP1, PCBP2, PCID2, PDCD10, PDCD2, PEG10, PELO, PGAP2, PIRT, PISD, PITPNA, PLCB1, PLCG2, PLCH2, PLCL1, PLK1, PLK2, PLPPR4, PNRC1, PODXL2, POP4, POU2F2, PPP1CA, PPP1R10, PPP1R2, PPP1R21, PPP2CA, PPP2R2D, PPP2R3C, PPP3CC, PPT2, PRDM1, PRM1, PROK2, PRRC1, PSMC1, PTAR1, PTEN, PTK7, PTPN1, PTPN23, PURG, PYY, RABL6, RAF1, RANGRF, RAPGEFL1, RB1, RBM27, RCC1L, RCN1, RELA, RELB, RETSAT, RIC8A, RILPL1, RPAP1, RPLP2, RPS15A, RPS18, RPS7, RPUSD4, RSAD1, RUBCNL, RUNX1, SAC3D1, SAMD4B, SARNP, SCHIP1, SDC4, SERINC4, SERPINE1, SGK1, SHOX2, SIVA1, SLC13A1, SLC25A1, SLC25A39, SLC25A41, SLC25A42, SLC25A46, SLC4A5, SLFN11, SLFN12, SMAD3, SMARCC1, SNAI2, SNRNP27, SOX12, SOX15, SOX4, SOX9, SP4, SPINK6, SPINT1, SPRY2, SRP68, STAT1, STAT2, STOML1, SUN3, SURF1, TAF1, TAF1C, TARDBP, TBK1, TBKBP1, TBL2, TCAP, TCEA1, TCP11X2, TEAD1, TELO2, TET3, TFAP2A, TFAP2B, TFDP1, TFRC, TGFBI, TGFBRAP1, TGIF1, THAP12, THRAP3, TIMM10, TIPRL, TM7SF3, TMED10, TMEM131, TMEM165, TMEM44, TMIE, TNF, TNFAIP3, TP63, TRAF2, TRAPPC14, TRAPPC6A, TRIB1, TRIM32, TRIM47, TRIM6-TRIM34, TSC22D2, TSC22D3, TSC22D4, TSEN15, TTPAL, TUBE1, TUT7, TXNIP, TYW3, UBA5, USP37, VCF1, VCP, VDR, VEZT, VPS28, VPS53, WDR17, WDR24, WIPF1, XAF1, XBP1, YBX1, YIPF3, ZBTB7A, ZBTB7B, ZFAT, ZFP36L1, ZFP57, ZNF580, ZNF581

Column: 41467_2019_12559_MOESM6_ESM.xls-CELL_CYCLE_MITOTIC-GeneSymbol
Caption: than LSCP-HKs (Fig. 1d), supporting higher stem-cell function. Serial passaging of primary cells induces senescence**2**  Supplementary Data 2
Genes (308): ACTR1A, AHCTF1, AKAP9, ALMS1, ANAPC1, ANAPC10, ANAPC11, ANAPC2, ANAPC4, ANAPC5, ANAPC7, AURKA, AURKB, B9D2, BIRC5, BTRC, BUB1, BUB1B, BUB3, CCNA2, CCNB1, CCNB2, CCND1, CCND2, CCND3, CCNE1, CCNE2, CCNH, CCP110, CDC14A, CDC16, CDC20, CDC23, CDC25A, CDC25B, CDC25C, CDC26, CDC27, CDC45, CDC6, CDC7, CDCA8, CDK1, CDK11A, CDK11B, CDK2, CDK4, CDK5RAP2, CDK6, CDK7, CDKN1A, CDKN1B, CDKN2A, CDKN2B, CDKN2C, CDKN2D, CDT1, CENPA, CENPC, CENPE, CENPF, CENPH, CENPI, CENPK, CENPL, CENPM, CENPN, CENPO, CENPP, CENPQ, CENPT, CENPU, CEP131, CEP135, CEP152, CEP164, CEP192, CEP250, CEP290, CEP41, CEP43, CEP57, CEP63, CEP70, CEP72, CEP76, CEP78, CETN2, CKAP5, CKS1B, CLASP1, CLASP2, CLIP1, CNTRL, CPAP, CSNK1D, CSNK1E, CUL1, DBF4, DCTN1, DCTN2, DCTN3, DHFR, DNA2, DSN1, DYNC1H1, DYNC1I2, DYNLL1, E2F1, E2F3, E2F4, E2F5, ERCC6L, FBXO5, FEN1, FZR1, GINS1, GINS2, GINS4, GMNN, GORASP1, HAUS2, HSP90AA1, INCENP, ITGB3BP, KIF18A, KIF20A, KIF23, KIF2A, KIF2C, KNL1, KNTC1, LIG1, MAD1L1, MAD2L1, MAPRE1, MAX, MCM10, MCM2, MCM3, MCM4, MCM5, MCM6, MCM7, MCM8, MIS12, MNAT1, MYC, NDC80, NDE1, NDEL1, NEDD1, NEK2, NINL, NSL1, NUDC, NUF2, NUMA1, NUP107, NUP133, NUP160, NUP37, NUP43, NUP85, NUP98, ODF2, OFD1, ORC1, ORC2, ORC3, ORC4, ORC5, ORC6, PAFAH1B1, PCM1, PCNA, PCNT, PKMYT1, PLK1, PLK4, PMF1, POLA1, POLA2, POLD1, POLD2, POLD3, POLD4, POLE, POLE2, PPP1CC, PPP2CA, PPP2CB, PPP2R1A, PPP2R1B, PPP2R5A, PPP2R5B, PPP2R5C, PPP2R5D, PRIM1, PRIM2, PRKACA, PSMA1, PSMA2, PSMA3, PSMA4, PSMA5, PSMA6, PSMA7, PSMB1, PSMB10, PSMB2, PSMB3, PSMB4, PSMB5, PSMB6, PSMB7, PSMB8, PSMB9, PSMC1, PSMC2, PSMC3, PSMC4, PSMC5, PSMC6, PSMD1, PSMD10, PSMD11, PSMD12, PSMD13, PSMD14, PSMD2, PSMD3, PSMD4, PSMD5, PSMD6, PSMD7, PSMD8, PSMD9, PSME1, PSME2, PSME3, PSME4, PSMF1, PTTG1, RAD21, RANBP2, RANGAP1, RB1, RCC2, REC8, RFC1, RFC2, RFC3, RFC4, RFC5, RPA1, RPA2, RPA3, RPS27, RPS27A, RRM2, SDCCAG8, SEC13, SEH1L, SFI1, SGO1, SGO2, SKA1, SKA2, SKP1, SKP2, SMC1A, SMC3, SPC24, SPC25, SPDL1, SSNA1, STAG1, STAG2, TAOK1, TFDP1, TK2, TUBA1A, TUBA4A, TUBB, TUBB4A, TUBB4B, TUBG1, TUBG2, TUBGCP2, TUBGCP3, TUBGCP4, TUBGCP5, TUBGCP6, TYMS, UBA52, UBB, UBC, UBE2C, UBE2D1, UBE2E1, WEE1, XPO1, YWHAE, YWHAG, ZW10, ZWILCH, ZWINT

Column: 41467_2019_12559_MOESM6_ESM.xls-DNA_REPLICATION-GeneSymbol
Caption: than LSCP-HKs (Fig. 1d), supporting higher stem-cell function. Serial passaging of primary cells induces senescence**2**  Supplementary Data 2
Genes (193): AHCTF1, AURKB, B9D2, BIRC5, BUB1, BUB1B, BUB3, CCNA2, CDC20, CDC45, CDC6, CDC7, CDCA8, CDK2, CDKN1A, CDKN1B, CDT1, CENPA, CENPC, CENPE, CENPF, CENPH, CENPI, CENPK, CENPL, CENPM, CENPN, CENPO, CENPP, CENPQ, CENPT, CENPU, CKAP5, CLASP1, CLASP2, CLIP1, DBF4, DNA2, DSN1, E2F1, E2F3, ERCC6L, FBXO5, FEN1, FZR1, GINS1, GINS2, GINS4, GMNN, GORASP1, INCENP, ITGB3BP, KIF18A, KIF20A, KIF23, KIF2A, KIF2C, KNL1, KNTC1, LIG1, MAD1L1, MAD2L1, MAPRE1, MCM10, MCM2, MCM3, MCM4, MCM5, MCM6, MCM7, MCM8, MIS12, NDC80, NDE1, NDEL1, NSL1, NUDC, NUF2, NUP107, NUP133, NUP160, NUP37, NUP43, NUP85, NUP98, ORC1, ORC2, ORC3, ORC4, ORC5, ORC6, PAFAH1B1, PCNA, PLK1, PMF1, POLA1, POLA2, POLD1, POLD2, POLD3, POLD4, POLE, POLE2, PPP1CC, PPP2CA, PPP2CB, PPP2R1A, PPP2R1B, PPP2R5A, PPP2R5B, PPP2R5C, PPP2R5D, PRIM1, PRIM2, PSMA1, PSMA2, PSMA3, PSMA4, PSMA5, PSMA6, PSMA7, PSMB1, PSMB10, PSMB2, PSMB3, PSMB4, PSMB5, PSMB6, PSMB7, PSMB8, PSMB9, PSMC1, PSMC2, PSMC3, PSMC4, PSMC5, PSMC6, PSMD1, PSMD10, PSMD11, PSMD12, PSMD13, PSMD14, PSMD2, PSMD3, PSMD4, PSMD5, PSMD6, PSMD7, PSMD8, PSMD9, PSME1, PSME2, PSME3, PSME4, PSMF1, RAD21, RANBP2, RANGAP1, RB1, RCC2, REC8, RFC1, RFC2, RFC3, RFC4, RFC5, RPA1, RPA2, RPA3, RPS27, RPS27A, SEC13, SEH1L, SGO1, SGO2, SKA1, SKA2, SMC1A, SMC3, SPC24, SPC25, SPDL1, STAG1, STAG2, TAOK1, UBA52, UBB, UBC, XPO1, ZW10, ZWILCH, ZWINT

Column: 41467_2019_12559_MOESM6_ESM.xls-CELL_ADHESION-GeneSymbol
Caption: than LSCP-HKs (Fig. 1d), supporting higher stem-cell function. Serial passaging of primary cells induces senescence**2**  Supplementary Data 2
Genes (54): ALCAM, CADM1, CD274, CD276, CD40, CD58, CD86, CD99, CDH1, CDH3, CDH4, CLDN1, CLDN15, CLDN4, CNTN1, CNTNAP1, F11R, GLG1, HLA-A, HLA-B, HLA-C, HLA-DOB, HLA-E, HLA-F, HLA-G, ICAM1, ICAM3, ICOSLG, ITGA4, ITGA6, ITGAV, ITGB1, ITGB2, ITGB8, JAM3, L1CAM, MPZL1, NCAM2, NECTIN1, NECTIN2, NECTIN3, NEO1, NFASC, NLGN2, NRCAM, PDCD1LG2, PTPRF, PTPRM, PVR, SDC1, SDC2, SDC3, SDC4, VCAN

Column: 41467_2019_12559_MOESM6_ESM.xls-IMMUNE_RESPONSE-GeneSymbol
Caption: than LSCP-HKs (Fig. 1d), supporting higher stem-cell function. Serial passaging of primary cells induces senescence**2**  Supplementary Data 2
Genes (113): ADGRE5, APLN, ARHGDIB, ATP6V0A2, BMPR1A, C1QBP, C1R, C3, CBLB, CCL20, CCL27, CCL28, CD164, CD274, CD276, CD86, CEBPB, CEBPG, CERT1, CHUK, CNIH1, CSF3, CTSC, CTSS, CXCL1, CXCL10, CXCL11, CXCL14, CXCL2, CXCL3, CXCL5, CXCL8, DPP8, EDA, ELP1, ETS1, EXOSC9, FCGRT, FTH1, GTPBP1, HFE, HLA-A, HLA-B, HLA-C, HLA-DOB, IFI44L, IFI6, IFITM2, IFITM3, IGF1R, IK, IKBKE, IKBKG, IL10RB, IL18, IL18R1, IL1R1, IL1R2, IL1RAP, IL1RN, IL20, IL24, IL27RA, IL32, IL4R, IL7R, ILF2, LIF, LTB, LTB4R, LY75, MAP3K14, MAP4K2, MBP, MR1, NECTIN1, NFIL3, NOTCH1, PDCD1LG2, PNP, PRELID1, PRKRA, PROCR, PTAFR, PTGER4, PXDN, RAG1, RFX1, SAMHD1, SECTM1, SEMA3C, SEMA4D, SEMA7A, SLPI, SMAD3, SP2, TAPBP, TCF12, TCF7, TGFBR3, THBS1, TINAGL1, TLR2, TLR6, TNFAIP1, TNFRSF14, TNFSF10, TNFSF12, TNFSF15, TNFSF9, TRIM22, VIPR1, XBP1

Column: 41467_2019_12559_MOESM6_ESM.xls-INFLAMMATORY_RESPONSE-GeneSymbol
Caption: than LSCP-HKs (Fig. 1d), supporting higher stem-cell function. Serial passaging of primary cells induces senescence**2**  Supplementary Data 2
Genes (173): ABCF1, ADAM8, ADGRE2, ADGRE5, AFAP1L2, AGER, AIMP1, AKT1, ANXA1, AOX1, APOL3, ATRN, AXL, BCL6, BDKRB1, BDKRB2, BMP2, BMPR1B, C3, C4A, C4B, C5, CAMK1D, CAMK4, CCL20, CCL5, CD40, CEBPB, CHST1, CHST2, CHUK, CSF1, CXCL1, CXCL10, CXCL11, CXCL2, CXCL3, CXCL5, CXCL8, CXCR1, CYP26B1, CYP4F11, DAB2IP, ECM1, EPHX2, F11R, F2R, F2RL1, FOS, GAL, GPR68, HDAC4, HDAC5, HDAC9, HMGB1, HNRNPA0, HRH1, HYAL1, HYAL3, IFI16, IGFBP4, IKBKB, IKBKG, IL10RB, IL17RE, IL18, IL1A, IL1B, IL1RAP, IL20, IL23A, IL24, IL36R, IRAK2, ITCH, ITGB2, ITGB6, KRT16, LGALS9, LIAS, LIPA, LTA4H, LTB4R, LTB4R2, LXN, LY75, MAP2K3, MAPKAPK2, MECOM, MGLL, MIF, MMP17, MMP25, MYD88, NAIP, NDST1, NFATC3, NFATC4, NFE2L1, NFE2L2, NFKB1, NFKB2, NFKBID, NFKBIZ, NFRKB, NFX1, NLRP1, NLRP2, NMI, NOD1, PARK7, PARP4, PIK3C2A, PIK3C2B, PIK3C2G, PIK3CA, PIK3CB, PIK3CD, PLA2G4B, PLA2G4C, PLAA, PLGRKT, POLB, PRDX5, PRKCQ, PRKCZ, PRKD1, PSTPIP1, PTAFR, PTGS1, PTGS2, PXK, PYCARD, RAC1, REL, RELA, RELB, RIPK2, RPS6KA4, RPS6KA5, RXRA, S100A8, S100A9, S1PR3, SCN9A, SDC1, SEMA7A, SMAD1, SP100, SPHK1, TBK1, TGFB1, THBS1, THEMIS2, TICAM1, TICAM2, TIRAP, TLR2, TLR3, TLR6, TNF, TNFAIP3, TNFRSF1A, TNIP1, TNIP2, TNIP3, TOLLIP, TP73, TPST1, TSPAN2, TUSC2, VNN1, ZNF580
